Paper: PMC10958695
Gene lists read by software from the paper's tables and supplementary files (Rummagene). Names were converted to human gene symbols, whatever the organism studied; row order is not kept.

Column: main.nxml-Table_3-Gene
Genes (16): TSC1, MT-ND4, MT-ATP6, G6PD, APC, BRCA1, CYP2C19, COL3A1, FBN1, HFE, BRCA2, PTEN, ACADM, CFTR, NSD1, ELP1
